Paper: PMC11445131
Source: Rummagene, which extracts columns of genes from supplementary tables. Genes are given as human symbols even where the study used another organism, and not in the table's order.

Column: Table1.xlsx-Gen_loss-Male
Genes (1316): RO60, RB1CC1, ILF2, ITIH5, DLST, SFSWAP, CD320, KIF5A, MCAT, MAPK7, DYNC1H1, NDUFAF8, ZNF70, TSEN15, FDFT1, WDR83OS, CNTFR, DSG3, REPS2, GAS7, MLH1, RPLP0, RPL39, CDH19, ATOH8, DNM1L, DNAJB5, MED14, MGAT1, SLC25A32, KCNMB1, METTL26, SPARCL1, MYH9, MOGS, EIF3H, DNAJB11, NR1D2, DAB2, TPR, NAT9, SOCS3, RANBP9, DYNLRB1, DZIP1, BCKDHB, DSC3, SLC39A3, TMEM140, OSMR, EPB41L1, GAB1, ECM1, DNAJC30, SGSM2, MCRIP2, TECR, NOL11, SNW1, RPL26L1, MOCS3, DENND2C, SERPINB5, RAB3IL1, EXOSC4, PIGO, TTF1, RABAC1, GRIN1, ZRANB1, MPHOSPH10, SIRPB2, THAP4, PKD2, UBE2J2, ANGPT1, NSMCE1, CREBRF, TIMM44, PRICKLE1, SMAD5, TP53RK, ATF6, ALKBH6, TMBIM4, FXYD5, HEMK2, CYP20A1, ATP6V1E1, MRPS9, BLOC1S4, TIMM23, ZNF622, GABBR1, SLC19A3, EIF2B3, SATB1, MAPK9, TIMM8A, IFI16, GPC3, CC2D1A, KALRN, TNIP1, FLII, LACTB2, INHBE, MYO9B, ZSCAN21, VMO1, EFHD2, CHAC2, NFKB1, RNASEK, ACTN2, CLU, ARHGEF18, MAPK1IP1L, BCCIP, LRRC8C, AQP4, EMC7, LRRC23, ECI2, FMNL3, M6PR, EPN1, EBF1, TIPARP, VPS25, COL8A2, METTL25B, NOC4L, LIN37, PTGER4, LHFPL6, KTI12, IL17RD, GIMAP1, PRCC, TATDN3, DKC1, SCOC, CNPY2, MMACHC, SLC71A1, BCL3, GIMAP7, CENPB, WDR82, TSPAN1, SLK, SUPT16H, KRT15, AKR1B1, MRPL47, NEGR1, DOCK1, MED9, RET, RASD1, OS9, ATP8A1, NINL, ITGAM, YY1AP1, COL21A1, ACAT1, SMTNL1, TUBB6, MRPL28, NOP56, PGP, VWA1, MRPL40, ABRAXAS2, PUM2, ZNHIT2, NYNRIN, C19orf53, ARPC1B, MIX23, PHF3, DIS3, RAB1A, DIABLO, GLT8D2, LSG1, TIMM50, C8orf76, APOOL, ANXA6, ACOT8, REXO4, P3H3, MMP2, NAA20, FAM50A, SYNM, EFNB2, PARP6, ATP6V0B, ZNF189, TBC1D17, TNKS2, COL12A1, PTEN, FYCO1, DLG5, TIMM10, USP47, MED7, SCARA3, ERLIN2, TRAPPC10, WDR36, PPP1CA, CCDC174, TAF5L, PHLDB1, RPS23, TSR1, NAT10, PMM2, TMEM160, CYP27A1, BBS12, STMN2, CXXC5, CBR4, STXBP2, PBRM1, MTMR7, SLC25A30, CNN3, FLYWCH2, PACS1, ACOX2, MRPS35, URM1, PDZD11, EIF2S2, POLR3K, NSDHL, PRMT7, IDH2, CP, SVEP1, IL33, EIF6, CFL2, ACTR2, TMUB1, TSC22D3, CIAO2B, RPS6KB2, EHD2, E2F6, APOL6, PDGFRA, TINF2, TMEM175, HK3, ARFGAP3, HAGH, THADA, KDM4B, RPL8, AGFG1, SS18L2, PSMB3, PHF5A, TGFB1I1, CTXN3, TIMM13, TRIM26, PSIP1, SGF29, KCTD10, DPH5, CMBL, VCL, SHARPIN, UQCC5, JOSD2, SLC25A36, DDO, PSMG3, ABCA9, HRH1, EXOC8, ETFRF1, LAMB3, EXOSC5, NID1, TEFM, NR4A3, COPS8, NEURL1, JMJD4, ALAS2, HSPB2, ASIP, KLHDC8B, APBB2, TMEM131, MMUT, UBE2V2, PSMG1, SPINK1, KLF9, TIMM9, DIPK2B, USP12, HERC1, PPIF, PSMD7, ARL2, FOXN4, USP28, FBL, SCUBE3, MRPL44, SDF2L1, CAMLG, DCUN1D1, PEAK1, BCAS1, TIMM17B, PSMC6, ALOX5, COPZ1, RRP12, MARVELD1, FREM2, ALG8, CARHSP1, MERTK, EFS, CYB561D2, PSMC1, PRMT2, PDGFD, SPRTN, MYH10, MTMR14, CEBPZ, IGFBP7, MACROD1, SCAF4, TXNRD1, MRPL39, SMYD1, DOCK6, DOLK, DNAAF10, MED1, FGFR4, TALDO1, CD93, LGALS12, ARHGAP29, HSPB8, CDC7, VAT1, MRPS10, AEBP1, NKG7, ADAMTSL4, PI16, DSC1, EHHADH, LZTS2, TGOLN2, CD34, DBT, ZNF324B, CNOT1, ATP11C, RNF40, OAZ1, GNB2, PRKCD, HGF, URB2, PLSCR4, TMEM42, ERP44, LTBP3, HDGFL2, VAMP7, TOGARAM2, ATP13A3, ZSCAN18, SRP72, COL4A3, KLF16, IFT27, NEK10, PERM1, NOM1, ZNF524, TSFM, NOXA1, ERMP1, CCDC124, RRP1B, ARV1, FARSB, SLC25A14, GPAA1, VDAC2, GSR, GIMAP8, CDH11, MCMDC2, NME2, RUNDC1, AIRIM, PLIN2, APTX, RER1, YPEL5, PANK3, TBC1D8, ANKRD13B, ELOB, CCT3, TBL2, SAMHD1, MED11, APP, SSNA1, PAK1IP1, TRIM16, AP5M1, ARHGEF2, EDNRA, TSPAN15, INO80, NDUFAF7, RPS9, MEA1, NUBP2, KIF3B, DHX15, LIX1L, CIDEA, FCF1, EIF5A, TOX4, PXMP4, PTGES2, WAC, PITPNA, HLA-DQA1, DNAJB12, DDX18, SLC25A40, MYOF, TM4SF1, MPC2, NAB1, EPB41L2, PLAGL1, NRXN2, NOS1, UBA5, SFXN3, PTGFRN, DRP2, SRP68, VOPP1, INO80B, TPSB2, PLXND1, PEF1, ZNF124, CAMSAP2, NBPF10, EXOSC1, PPP4C, APEH, PSMA6, WDR12, SNU13, PRKAB1, NFS1, FASTKD2, ZNF575, RLF, TARBP2, KPRP, PLA2R1, UQCC3, RTF2, ZNF384, ABR, ESRRG, R3HCC1L, SLC7A8, EP300, SLC34A2, SMIM8, PDGFRB, ACTR1B, MYO1B, UBA1, DBR1, ARHGEF17, HSPA1A, C1D, PDZD8, GLRX3, CTCF, CHERP, TUFM, USE1, CD44, PLPP7, LGALS7B, FGG, PSMB1, BOD1, GLYCTK, API5, LGALSL, TCF20, INPP5K, RPP25L, CAVIN1, CHST1, SFXN2, MAPRE2, EFEMP1, MRPS34, HSPA1B, SEC24A, CPT2, ZFTRAF1, SNRNP25, BACH1, APEX2, SFRP5, CASP4, HACL1, ZNF318, ENDOG, UCK2, COMMD9, SLC45A3, SFN, HSPA9, DTX4, COL17A1, PARP2, LYPLAL1, LCMT2, AMIGO1, PIGZ, MRPS11, RNF20, CLDN19, DHX38, THAP8, VMP1, PFDN6, HIGD1A, LEMD3, C6orf136, ACADS, EIF2AK3, NID2, ANO5, ACTG2, COPE, PYCR2, PKN2, TIMM17A, AGTRAP, FICD, VEGFB, HINT1, OXR1, DENND2A, BAZ1B, WIZ, AIFM2, PACS2, MAP1S, BTF3, CNTF, DSP, DPP3, FAM168B, SDC1, GEMIN7, TMEM179B, OXSM, PI4K2A, TPT1, ZBTB40, MAML2, PSEN1, COPS6, FYRD1, PSAP, DDX3X, ALG3, ZNF704, PINX1, NABP1, TOMM70, PSMD13, KIF1A, BAZ2A, SYVN1, STX5, KRT2, NT5E, MRPL48, XBP1, ASXL1, TMEM87A, ADD3, STAT6, PRDX1, TMED8, AAR2, IK, BZW2, DUS3L, CEBPZOS, PRPF4, LRRN4CL, EIF4B, NHP2, USP32, UTP3, MPEG1, SMOC2, CHRNA10, GADD45GIP1, PALB2, MRPS18B, EOLA1, REXO1, BCKDK, CASP3, SYMPK, TMX2, B3GALT6, C12orf75, KPNA3, FASN, CYB5B, NIPBL, SEC31A, NPEPPS, GTF3C4, RNASE4, IFNGR1, C8orf82, MYH14, SNRPB2, ITPA, FGA, RBM17, DUSP13B, NTRK2, ZNF701, NELFA, HDGF, TRO, KDM3B, ACAD10, NUP50, AASDHPPT, NUDT22, MAPRE1, GALNT16, LARGE1, MED8, PIK3C2B, ASB11, RDX, SNRPG, PLP1, PPP4R3A, TRMT10C, C4orf54, MRPL43, SLC25A18, EIF2B1, RLIG1, SUB1, UGGT2, PDCD6, NR2F2, CTDNEP1, IMMP1L, RAB4B, OBI1, CPE, SMARCE1, CSNK1D, GEMIN2, HDDC3, ATP8B1, MT1E, ECHDC1, DCUN1D2, TGFBR2, DDX52, STUB1, PLCD4, EXD3, CIROZ, NAF1, TGFB2, CDC42EP1, PUS3, PPM1A, ANAPC16, ADGRA2, POC1A, SLIT3, CPEB3, MRPL52, MLXIPL, UQCC4, EMG1, CKS2, YIPF2, UBXN1, C1RL, LSM4, SLC43A3, MTRES1, COA4, FAAH, MYOC, VWA7, PWP1, GSN, ORC1, CDKN1A, FBXO32, MRPS17, MKLN1, CLDN1, RAP1B, GALT, PSMB8, RNF5, EAF1, TADA3, TEAD1, DCTPP1, SLC9A1, CHMP2A, IGF1R, HDAC11, ABTB1, MED31, COQ4, ZSWIM8, JTB, SF3B5, UBLCP1, ACHE, FRY, CCAR2, CDK5RAP3, ESRRB, SMIM20, FSCN1, BTBD7, RPP38, SF3B4, PHC3, SRCAP, SRP19, WNK2, SPTAN1, PFKFB1, TSC2, ISG20L2, ORAI1, RBBP8, GPS1, USP6, SLC48A1, OSGEPL1, CDK11B, PLXNC1, SEC16A, RIDA, UCHL5, SELENOW, ANAPC2, ADPGK, YIF1A, FLVCR2, TBC1D22A, SNX11, FLRT2, ELF4, ZNF239, SPRY2, CD4, RPF2, AREL1, LLPH, TGIF1, CIAO2A, TTC23, DERL2, MCL1, ADHFE1, PRRT2, MSN, NAV1, TRIL, TAOK1, HDGFL3, ADCY2, CHAC1, ATAD3A, TRAPPC1, RPL36AL, PODN, ZNF358, BRD10, TBX15, UBALD1, FBXL15, LARS1, BIRC2, ATP2B4, MPZ, KCNS3, IRAK2, FGD2, PEX16, TNS1, TNC, SIRT6, SNRPE, DDX20, EXOSC3, RPL6, SCAMP2, ICE2, CSKMT, XTBD1, WDR75, TMEM14B, ADAMTS17, HOMER2, UQCC6, TBP, ALB, GTF2H5, CIAO3, AFF4, RNF181, COPB2, LTO1, PTER, WIPF1, MAF1, CFB, RNF113A, PPP1R14B, PGAP2, LRP1, SEC63, VEGFA, UTP6, UBE2J1, MYL7, YRDC, FAM53B, CENPN, MYO15B, KHNYN, GPD1L, SERPINB8, ENO1, OGN, MRPS15, TRIP12, TMED4, STK4, DNPEP, TUBGCP2, EIF3M, MYCT1, RPS29, OMA1, SMCR8, ALOX5AP, FNBP1, TLK2, TMOD4, MAN2C1, SEPTIN3, PSMB10, FSAF1, TTLL3, SAMD14, BORCS8, ADSS1, TMEM184C, GGA1, ZNF485, DHDDS, ECM2, COX10, COL18A1, COL4A4, PSMB7, STARD9, ZCCHC7, RTRAF, BOC, OXLD1, SCYL3, MICAL3, ABCA8, MKNK1, KLHL34, AMY2B, C11orf98, SUN1, SAFB2, MCU, RPP21, CNOT10, MANBAL, CEP170, GZMB, SLC36A4, CHCHD5, CALML5, ALG5, NPPA, SASH1, HM13, GMEB2, CCS, RAD50, SHQ1, NCOA3, SYF2, ADSS2, ZNF267, PAK4, PBDC1, TPMT, UBA7, RPL5, ECSIT, CPSF4, CWC22, ARVCF, UBE2G1, JAM2, SCN4A, SKIC2, KLF15, ATP8B2, BMPR1A, FBN1, MAFK, RAF1, ARLN, XRCC4, USP5, PUF60, SURF4, MB, RAB4A, SP1, DNMT3A, HOOK3, KIF13A, HBD, RAB5IF, TIMMDC1, QTRT2, SPRED1, PPARGC1A, RHOJ, STOML2, PLPP6, NGDN, DOP1B, SPRR2A, DPYSL3, PLEKHG2, RAE1, CYS1, DUS4L, FCGR2A, TMCC2, KIRREL1, PRELID1, KIAA0753, TYW2, FAM32A, DSG1, UFC1, SFRP4, OSBPL11, MSR1, JMJD6, MCM7, FKBP9, LIN54, NR1I3, CMIP, ARF1, ORC5, ADCK5, MED19, TATDN1, CUL2, MTFR1L, IMPA2, PEBP1, ACADVL, CD2BP2, NMNAT1, MMRN2, SRPRB, PSMB4, MON1B, ERCC2, AAAS, DKK3, ZNF808, SEPTIN8, MRPS26, RPF1, FAM220A, EDRF1, IQSEC1, RWDD2B, TMEM115, RBX1, FKBP8, C9orf72, FMOD, TSSC4, CLIC5, SLC29A1, ECHDC3, PRF1, IL10RA, MARCKS, FAHD2B, TAF4B, MROH8, HMGN3, IGFBP3, ETV4, UBL7, SCAND1, MRPS23, SEC61B, TMEM127, SEMA3C, OBSL1, NFE2L1, MRPS18C, PHF10, DHTKD1, PIGW, KHSRP, MAP2K2, SAMD4A, DDR2, TMEM200A, ZNHIT1, AFF3, TMEM183A, ARID5A, CD84, RGS9BP, EIF3E, FAABTP, NOTCH2NLA, COMMD1, CFH, COQ10B, XPNPEP1, DCTN1, CPXM2, AHR, SERPINE2, BLOC1S1, CEP76, THNSL1, MCTS1, POLR1B, NXT1, PRELP, POLR2H, ZBTB17, MTF1, RMDN1, PARD6A, TICAM1, PSMD1, CLEC16A, HARBI1, RFWD3, ELMOD2, TXNDC9, MSS51, COPS3, SHLD3, DCHS1, CCT4, VPS53, COBLL1, RPS20, GPM6A, LONRF1, RNPEPL1, VPS33A, TYRP1, PDSS2, SLC35A2, CMC2, USP38, BNIP1, BCAT1, NUDT9, DENND3, MEST, NLRC5, B4GALT1, ERH, STX18, EMC9, CASP1, PREX2, RABL3, RASD2, CTSK, TTC9C, PDE4DIP, BMS1, MRPL30, MRPL22, MRPL27, IPO5, SUCLG2, GPR34, IRS1, RCC2, RHOB, NOTCH3, YJU2, TXLNG, RAMP1, GIMAP4, ACE, TMEM126A, PIGC, PAM16, YPEL3, NMD3, XPC, IGDCC4, STK11IP, LYRM9, ZNF445, POSTN, ACOT13, TMEM43, MACROH2A2, PDE12, THBS2, NT5C2, ZNF148, SRL, MTERF1, FSTL1, ARPC3, MGRN1, GTPBP1, ATOX1, MMAB, SAFB, MYDGF, RPSA, NUMA1, C1QTNF2, DGCR6L, INCENP, KPNA2, BAIAP2, DHX32, SCMH1, JAG1, COL6A3, KRTCAP2, DAP3, USP8, C11orf71, CPSF3, TUT7, RTCB, SWI5, TOMM7, CDH5, SLC36A2, COX17, BANF1, GAR1, PPP1R8, TPGS1, PLEKHA5, ZMYND12, NUDT8, UTP20, RPS28, CSF1, NCMAP, TSN, CLPP, C5, ZBTB24, TCEA2, SHLD1, MIMS1, MICOS13, CREBBP, WHAMM, MCFD2, PAQR4, LOXL2, THOC7, TOMM22, CLYBL, MRPL20, PLEKHM2, TMEM141, A2ML1, WDR35, BRICD5, MRPL55, PMP2, MRPL13, ARAP3, PRKAG3, PAXIP1, FKBP15, TRIM45, DDX27, TIMP1, LMOD2, DOCK11, DPH2, FBXL14, RAB11FIP5, CIAPIN1, DACT1, SGCB, UTP14A, PTGIR, PGBD4, DDX56, SMTN, COMMD3, MMP14, FHOD3, TBC1D4, SIL1, COX16, DNAJB9, PAICS, SLCO5A1, NDUFAF4, INTS1, ERICH1, CYREN, TMEM98, KAT5, ANAPC15, TMEM209, RNPC3, UBFD1, GOSR2, GRIP2, EMILIN2, FCGR2B, CLASP1, EGLN1, CDC42SE2, ZNF410, MAN1C1, ARHGDIA, IMP4, DDX10, PIAS3, RAI14, DCAF12, ZNF770, LIMCH1, MARS2, POLR2J

Column: Table1.xlsx-Gen_loss-Female
Genes (2137): OXSM, C14orf180, THNSL1, RCHY1, TMEM161B, TUG1, LRP12, TMEM175, ITGB8, ACTG1, FGD2, BCKDHA, DDX42, TMED7, CBFA2T3, GPR37L1, PEX10, MNT, KIAA0319L, RFWD3, C3orf52, PCBD1, FAABTP, SECISBP2L, SPRED1, PRXL2C, TSLIG3A, CTPS2, NEU3, HPCA, FCGR3A, SEC31A, RC3H2, DIS3L2, SKOR1, RPS6KB2, GNPTG, PXMP4, FZD4, TTC33, CHST1, KIF13B, TARBP1, EIF2B2, TBC1D22A, PCNX3, PACC1, DENND1B, GLTP, IDO1, MYPN, CD86, STBD1, PLA2G4B, HSF4, UFM1, ENO2, ZNF652, KBTBD3, GP1BA, TPP2, ZNF853, CCT4, CSF2RA, GUCY1B1, CTNS, PSEN2, MYO1F, DYNC1H1, ERMARD, C12orf75, CNOT7, RANBP6, NFKB1, SFXN2, ATXN7L3B, HSDL2, SDHAF4, NHLRC3, CSPG4, CYREN, NKAPL, CLCN4, COA1, EXOC3, MORN2, PAXX, SIRT1, RABAC1, ENAM, RANGAP1, TMEM135, TMCC2, ITGB1, SND1, FXYD7, OXR1, SMYD1, ISY1, TBL2, RTTN, RGL2, SIRPA, TUBA1A, E2F3, ATP6V0B, SAMM50, HDAC7, FILIP1, BRCC3, ADO, RUSF1, VPS41, NID2, MAD2L2, ZSCAN31, NOC4L, DCUN1D3, TSFM, CNST, NCAPD2, GEMIN7, LEMD2, PIP4P2, JUNB, NLN, GOLGA8B, SETD3, ACBD4, MCM2, FBXO45, MT3, ANKRD12, CAPZA2, ANKRD13B, OAZ2, SNPH, ASAH2B, FOXRED1, TTLL12, CD93, SVIP, SCRN3, CANT1, GLRX5, CSTF2, CLN6, PSMG3, MSH2, MTFP1, VPS28, NIT1, MAPRE1, TFCP2L1, PIR, GGA3, KIF22, NRN1, BTBD1, HGH1, DDHD2, SCRN1, PIM3, SMIM29, DTWD2, DCTN1, IFIT2, ATG101, KAT5, TMCC1, SNRNP25, DMAC2, SC5D, CHM, NECAP2, POLDIP3, ZNF318, KIF5C, LILRB1, ADCY9, PEF1, ARRDC2, MYO1B, TUSC2, UBE3A, UBE2B, ZBTB18, TET3, LASP1, MAOB, AKAP7, LMO3, DMXL1, BACH2, HAPSTR1, EMID1, DENND2A, ANKS3, ACAD10, LRRC30, RAB18, PGM5, EXD3, PCF11, MTF2, SLC35E3, ADSS1, PGM2L1, SEC31B, FPR3, RCC1L, CLEC14A, POLG, HMCES, SLC35F5, KAZALD1, ALOX15B, CEP20, AMZ2, SEC23A, DHX30, EDC3, WDR45, TMEM8B, SFPQ, FRMD3, KLHDC4, SLC4A4, KLF16, ZDHHC8, RHOG, HDAC11, ULK3, RLIG1, SPG11, FAM199X, LNPEP, RNF128, SCFD1, ARX, TMEM200A, COXFA4L2, BEND5, SYNPO2L, HOOK3, ZNF674, FAM91A1, XRCC3, FAM20A, MS4A8, IMPDH2, RFK, SLC34A2, HSPA13, ZCCHC10, ECE1, TMBIM4, TNK2, NME2, SNX24, ADAT3, KARS1, CKS2, PYGM, GALNT1, CTNNA3, FRMD4A, CDK5, ADAM17, ARFGEF2, FECH, PVRIG, PPOX, MCEE, RAB3GAP1, CASP3, CTSF, DCAF16, ZNF410, TADA3, ARHGEF9, AK3, THY1, SYNGR1, HIBCH, TMEM62, TRMT1, PSMF1, PPP1R8, ZNF761, ZSCAN16, SELENOS, HMG20A, ISCU, SLPI, TAB2, CUL7, GSS, AQP4, FHOD3, IFTAP, TRIM39, UPF2, SFSWAP, FTSJ3, APBB2, CYS1, RNF41, ACAT1, TRPT1, SLC11A2, RELB, DNAH1, BCL2, APRT, MTMR7, CSGALNACT2, DRAM1, TSC2, PRKDC, EMC3, CTSB, POFUT4, MRPL17, PIK3R1, BTF3L4, PRR14L, DGKH, IFNAR2, ARAP1, ESRRB, TINAGL1, CAVIN1, PLEKHB2, B4GALT4, NMNAT3, PTGER4, SYNE2, CCDC69, SBK3, CREB3, TMEM115, STOX1, LRRC27, ATXN2L, VPS11, AGO4, SART3, TTLL11, CTSZ, TXNL4A, ZNF343, DYNC2H1, COQ2, CPLANE2, LTBR, MFSD8, GTF3C2, CCNH, EPOR, SPEN, FBXL6, FAM174C, TMEM127, YLPM1, ARHGEF4, MASP1, TOMM70, ORC4, DEDD, CHID1, SEC61B, LSM4, NUDT6, MAG, NR2F2, GON4L, EMC2, MAP3K12, AARS2, FLII, AKAP8, BOD1, HSD17B6, ISOC1, CCDC59, LCN6, PGAP6, MAU2, CASP10, SSNA1, MAP3K20, ZC3H13, G6PD, NUPR1, PPIA, ZNF618, SLC26A2, MRPL37, CNTN1, FAM133B, MS4A7, SMIM19, CCDC24, SH3PXD2B, EML3, SLC38A9, TXNDC17, SLC38A2, AFF3, PIGX, TM6SF1, PCSK6, CPNE1, SCAND1, CFAP298, APOL2, GTF2H3, UBR2, EPSTI1, SH3GL1, SCYL2, VCF2, TLE5, LIAS, MROH8, PPP1R1C, INTS6L, CELF2, DPP8, CDNF, ZNF30, PEMT, RAB6A, BORCS6, CREBZF, CDH15, ZDHHC12, FGF13, RANBP3, URI1, DNM1, PIN1, PPIE, RTL5, MRLN, BMPR2, RGS12, ZNF660, PANK2, ERLIN2, ZNF662, IRF5, CEP192, UPRT, AGGF1, CAAP1, ADAM10, COPZ1, MTIF3, HAUS6, MAML1, COA7, BABAM1, CCT3, EFCAB14, PAXBP1, MALSU1, CERK, CNP, SH2D3A, AIRIM, PJA2, SLC1A2, YWHAB, CCDC174, PEX19, SLC1A5, WDR53, FXN, RPS6KA4, ZMYND19, GPANK1, NRG2, ASB6, PTGDS, EXOSC4, ALG10B, TXLNG, EEF2, PDCD11, UCK1, AGBL1, NT5C2, RRAGD, LRPAP1, CTSD, DTD1, RCOR1, H3-3B, FXR1, TCF4, BATF, MOB3A, LARGE1, RXYLT1, FLI1, EWSR1, FAM50A, CCDC9, GTF2E2, DIS3L, SLC2A5, KNSTRN, CPSF6, EVI5, JMJD6, ZCRB1, COG5, ZDHHC21, TNIP2, APC, EPB41L4B, LRRC41, CDC42SE1, SDF2, RINT1, PNKP, SULF1, THUMPD3, SNRNP48, EYA4, RHOJ, LAMTOR3, DCHS1, ATAD3A, CC2D2A, AASDHPPT, BBS10, TMEM106B, PALS1, MYOM2, KDM4C, ARHGAP5, CIC, RBM18, ZBED1, C1D, SPRED3, EPM2AIP1, MISO1, RUNX1, TNFRSF6B, PUSL1, SPPL2B, KHSRP, SHLD2, MAF1, CLASRP, ZFYVE21, SUZ12, ASIC3, CENPS, GAS2, LRIG3, FAHD2B, TFDP2, DCLK2, AGAP3, CGGBP1, MLF1, DNAAF5, OXSR1, CEP95, LUC7L2, IKZF1, OGFRL1, UBXN4, UBE2M, SOS2, GAREM2, BBLN, FMNL3, SKP2, SLC31A2, TRAF2, IDUA, GSTZ1, NSMCE1, TXNL4B, ATP6V0D1, ZSWIM6, LAIR1, FARSA, HTATSF1, CDKN2C, RABL6, TLK2, FAM149A, EIF2AK2, FOXJ3, INPP5J, PMPCA, ZGLP1, AMN1, KAT7, DEK, MTMR6, FOCAD, OGFOD2, RIOX2, DENND2D, ZC3H18, GPAA1, ENKD1, SMARCB1, EIF4G2, UBL3, PBX3, PNPLA7, FAM89B, ZHX1, GSDMC, KLHL24, NIPBL, NUCB1, OSCAR, EXOSC1, SENP8, ZNF827, RMDN1, IMPA1, CEP131, ZNF639, IBTK, ADISSP, METTL14, SPAG16, PPP3CB, SORT1, CHCHD7, LCLAT1, UBXN8, LARP4, GIGYF2, H2AZ1, NANS, BMAL1, MDM2, CHMP4A, LPGAT1, COG1, GOLGB1, D2HGDH, AIP, COMTD1, SYMPK, TTC14, IER2, USP47, ETFRF1, LRP10, ARMC12, UBE2L6, CRPPA, SMDT1, SNRNP40, TEK, KAT14, PRPF40B, MPC1, COX15, MXD4, GTF2H5, GCFC2, NETO2, HLA-DMB, DDX46, MLH1, KIF3C, EFHD2, UBL4A, SPARC, NUDC, DYNC2I2, STAT2, LMBRD2, ANKHD1, LONRF1, SLC30A9, DAP3, AMMECR1L, ARFGAP1, DENND3, ZNF32, RBBP9, COASY, PARD3, ARHGEF10, TRAPPC6A, SIRT6, ASF1A, LCN10, ICA1L, GPR107, SIL1, PSENEN, THADA, CHTF18, PRR16, SELENOH, GRINA, HPCAL1, ARGLU1, GET3, MBTPS2, ZNF511, PSMG1, PIK3CA, P2RY11, SART1, TDRD3, CRBN, CIITA, LSM5, CORO1B, ARL6IP5, SMYD3, PBDC1, PARVG, RPL3, MBD1, ANKRD2, MBNL1, BSDC1, IFI35, SZRD1, SNU13, MED19, ZNF839, TAPT1, ITGA5, RCN1, DUS2, BTK, INTS1, FN3K, CLSTN3, FLVCR2, ANKRD17, ZKSCAN5, ASF1B, EVI2B, KCNAB2, CEP85L, GAA, RSAD2, TOGARAM1, VTI1A, MARCHF2, SIX2, EBF1, HYLS1, PPP2R1A, AP1B1, UGT3A1, HCLS1, GPSM3, FAM114A2, MB, CTR9, RPUSD1, PPIL4, MRPL39, TRABD, ZXDA, SLC25A46, TFE3, IFFO1, SLC38A3, ADH1B, NISCH, NKX3-1, MAN2C1, FLNB, RAB35, SPTAN1, OSBPL11, STMP1, KANSL1L, HSD17B12, NELFA, GADD45G, MBP, PLD3, ERP44, TIMM8A, METRN, SCAF1, USP4, PC, SARNP, ERG28, C14orf39, USP12, TPRN, HHATL, DRG2, TMEM267, TNFRSF25, CZIB, NYNRIN, SUGCT, RPP25, FOXO3, ORAI1, ACSL3, SURF2, TMEM140, C1orf56, KLHL29, SIN3A, UBE2E3, NOL7, PIGN, HIGD1A, FERRY3, AHNAK, TANC2, CEP19, FBXO9, ST3GAL3, CNOT8, RIGI, TAF10, SRSF8, RANBP2, DNMT3A, GAB3, RHOU, ZNF414, RCOR3, WDR82, PAMR1, KIAA0753, ADAMTS10, MED7, AKAP6, VPS16, RNMT, VWA1, SNX8, CRLS1, COX17, NACA, BCKDHB, FAM32A, PROSER3, RIOK2, VIPR2, POLR3H, AXIN1, PACRGL, PECAM1, BORCS7, CCDC71, CD68, FBH1, GLO1, CD84, ZDBF2, ZNF354A, EZR, RIPOR2, RPL36AL, IMPACT, DIS3, CEP170, LYPLA1, FBP2, COP1, HPRT1, AGO2, PAN3, PCGF2, FLOT1, DCAF6, DRG1, PCMTD2, LAP3, ZFP64, PAN2, MRPS10, KIAA2013, AKR1A1, CD320, ZNF423, SEPTIN4, ZNF174, CUL5, KCTD11, POLD3, MAFK, WBP1L, ZNF653, AKAP9, RAB5B, DES, KIF13A, KIAA1143, LMLN, ERBIN, ZBTB7A, STK17A, STK11IP, TRMT11, SMAD4, NUCKS1, USP24, SATB1, FLOT2, POLR2K, M6PR, STIM2, MKRN2, FBXW8, EN2, GSK3B, ARL1, ITGAM, RABEP1, SLCO5A1, MAPK7, THEMIS2, NSMAF, KHNYN, FARSB, SMAP2, SRP14, DDX39A, OMA1, CGRRF1, DPH6, ADAP2, APLNR, EHHADH, ATG10, COQ10B, DUSP10, ITGB4, BPGM, SKA2, VANGL2, NME1, PML, PRCC, BAX, SYTL4, ATP1A2, TCF20, MYLK3, CPT2, OAS2, ARHGEF6, RAD1, SLC39A1, TMEM179B, ZMIZ2, ENO1, SIRT2, FBLN5, MOB1B, CD33, STX5, RUVBL1, TPGS1, ZUP1, DPCD, ZNF100, ST6GALNAC6, THAP11, ZFHX3, LTO1, EIF2B4, C6orf89, MARK3, WAC, RAP2A, HIRIP3, MAP2K3, PHC3, TSPAN9, FBXO21, CAPN15, PHLDB2, GPRASP2, TECPR1, ACTR1B, PSMG4, USP38, TSSC4, SLC38A1, CDK2, GPATCH3, STRN3, PIP4P1, FAM220A, MED13, GRIK1, FAM184B, CASD1, KLHL13, FAM204A, GTF3C6, ERMP1, NFAM1, HOXC6, TRIM44, CLEC2L, MRPS9, TCIRG1, MIS18A, NFS1, RPSA, UQCC6, PAX5, MT1A, DLG5, RASL10B, PPIF, POLR3F, FKBP9, TMEM233, NCK2, JMJD4, PGAP3, VOPP1, INF2, TEX10, PFDN1, USP27X, SLC2A3, PRPF8, MRPL49, SLC7A2, VASH1, ATXN10, DESI2, HTRA2, SRRT, ETNK1, TFB2M, GIT1, LRPPRC, MRPL30, RDH13, MAP3K11, TMEM50A, REXO4, IQSEC2, GMEB1, TRAF1, NTPCR, TALDO1, SLC26A4, SNX25, ACE2, CTXN3, IK, RNF167, FHDC1, WAS, CSGALNACT1, MCM4, ALS2CL, PTP4A2, TIAL1, NELFB, TRO, NDUFAF2, DBF4, ASTN2, SPATA2L, CD63, SLC44A1, MRPL13, CMSS1, PRRX2, EIF4EBP1, RPL7L1, RHOB, ITM2B, THRB, TEN1, NKTR, SMIM15, TSEN15, ADAM33, FAH, IL17RA, S100A10, SPIDR, SMIM12, BRD9, CDC42, MIEF2, GK5, SCRT1, RRM1, DACT1, RABEPK, TFDP1, SERTAD3, RXRA, CCNT1, CLCN5, MIER3, XK, PRELID3B, EGR1, ALDH1A1, DGLUCY, SIGLEC14, ZNF513, TRAPPC12, PIH1D2, RAPGEF1, STARD3, GAS7, ZBED4, DMWD, CXCL14, MAML2, PET117, ABHD2, CCDC92, UBE2A, CRYL1, MBD3, CLPB, LTB4R, VEZT, CAPNS1, WSB1, AK9, FAM217B, YTHDF1, SHLD3, NDE1, PHLDA1, GTF2H1, IGFBP3, ACOT2, PLEKHO2, ATXN3, NKIRAS1, BAK1, COPS4, IMMP2L, TSPAN2, YDJC, TCF3, ABCF3, TOMM34, KLF9, C18orf32, C1orf21, ABHD17C, TMEM177, PAXIP1, MIMS2, NHP2, ZNF148, PRTFDC1, TIPE2, MED9, TMEM38A, TUBA1B, HECW2, SMARCA5, GGCT, RTL6, BORCS8, AGTRAP, ANKRD46, ARFGAP3, ZNF83, EID2, COPG2, HIPK3, A2M, SDF2L1, SIRPB2, PHF1, MED12, CCDC180, PRKAA2, AP1S2, MRPL52, ZSWIM4, STAG3, EIF2A, TTC4, TMED3, CAPRIN2, SAP30L, ATXN7L3, RSL24D1, TSPAN17, CD38, PPM1B, CHPF2, NEK9, COX18, THOC7, TRAF4, RPL22L1, POTEF, HPSE2, BTN3A1, DUS3L, ANKRD35, TMEM141, TBC1D2B, RPS6KC1, SNRPF, RPL22, RANBP1, SCARF1, PLA2G4C, FKBP15, NR6A1, ZNF385C, GJA4, ZNG1E, ARL2, SFMBT1, EDC4, NTSR2, DIPK2B, IER3IP1, NLRC5, CTNND1, IFT22, ZFP1, PNPO, PNMA1, PCDH18, TWF2, PPP3CA, CHERP, BIVM, PER1, RERE, ABHD18, PFKFB1, EMB, ALDH6A1, ZZEF1, ZNF92, GPR161, PPP4R3A, MED10, MPI, RAMP2, DICER1, SNRNP200, TMEM185A, CBLB, ANOS1, PLA2G15, MSRB3, CENPB, NCS1, PDAP1, ZBTB43, CACNA2D1, LYRM9, PIGO, AMY2B, RNASE1, KIF2A, PTCD1, TMEM147, ARFIP2, HIPK2, HSP90AA1, YARS2, MICAL2, EPB41L1, LRP6, IRF3, MRPL24, TOM1L2, KLHL7, UBE2V2, ELOA, THSD1, SERPINE2, PFN1, ATN1, ANKRD23, FHL5, AGPAT4, SH3BGRL3, UFC1, RAB10, BIRC2, CFLAR, TLL2, DZIP1, SLC36A2, SH2D3C, DNAJA2, CRKL, GCN1, ZNF354C, RER1, KLHL34, AHCYL2, KLHL27, TUFM, EDF1, DCUN1D2, OTUD5, USP25, ANP32E, CHMP4B, TFEC, LMOD2, HK3, OTUD7B, ELF2, PDZD11, DLST, POLR2D, YEATS4, FPGS, PRPS1, WASF2, ATP8B1, TRDN, EIF4E, CPEB3, IBA57, TIMM10, CECR2, RRP12, LAPTM4B, GANAB, ZFYVE9, ARF6, PARD6A, MPP7, ANK2, NOP56, PEX7, GSTA4, IFT27, TJAP1, PCNP, SAAL1, RARA, HEXIM1, BOD1L1, DPY19L4, KAT6B, RNF130, OSBPL1A, SAP30, CWC22, CRMP1, MSTO1, ATXN1L, RRN3, FIP1L1, CFAP95, NFKBIA, PLPP7, GET4, MLLT1, SERTAD1, ALKBH1, CTU2, IFT140, LILRA2, OGG1, LCAT, LEMD3, ITPKA, LSM1, SAMD4B, PAK2, MLLT3, CD300A, SPRYD3, GBX1, WNK2, RNF170, HTT, MDFI, CHST15, MTLN, MFAP3, EPOP, OSGIN2, SUB1, MRPL45, ORC3, ING1, UBR7, RNASE2, CSRNP2, CCDC43, PCMTD1, VMA12, RASGRP4, GNB2, PATJ, COMMD3, MORC4, APBB1IP, SLC66A2, MGLL, SMARCA4, MAPK9, IFIT3, RNF141, PROX1, HCN3, ABCB8, ADCY4, MYC, SLC19A2, CCDC8, ZCWPW2, HPS1, TEX264, SLC25A40, RPA3, MOCS1, FAM76A, KCNQ3, PTPN6, UFL1, ZNF143, BST2, CAPN2, SLMAP, SAFB, EFHC1, CIROZ, COPA, FRMPD4, CUL4A, VRK2, B4GALT2, LENG9, SAP18, TNIK, ECT2, MSN, GPR137, ART1, LMOD1, DOCK6, IRS2, BCL2L1, P2RY6, RCC1, PRRC2C, KDM4B, CACYBP, HSP90AB1, MRPL40, EBF2, SCAMP1, STAMBPL1, TENT4B, LTA4H, BEND3, UNC45B, TOP1MT, DENND6B, RNF146, POLR2E, SELENOW, FDXR, ADRA2C, RCAN1, LANCL1, IFI44, DDOST, CDK9, SUGP1, RAPGEF6, TNKS2, PTGES3L, PYCR3, CYTH4, CR1, ARHGEF15, ZNF805, ZNF468, ZNF493, CEP295, ZNF219, PGAP4, NFX1, ITGB3, KLC1, SLC16A1, ARAP3, TBL1X, SNAPIN, JAM2, RETREG2, DMD, AMPD3, ELF4, TREX1, PRELP, CLSTN1, USP45, GNE, ARL2BP, PAIP2B, CDK2AP1, PRDM5, SUPV3L1, RNPC3, IL6ST, POLD4, PLEKHG5, TMEM167B, STK32B, MRPS18A, MMRN1, MAN1A2, PLEKHO1, CLIC5, SMARCD2, TRAM1, UGGT2, CREBBP, PWWP2B, TMEM178A, RNF38, CEP97, EMCN, TIPARP, CLEC10A, TRIM11, RHOA, TSPYL1, ERCC2, EIF5A, RRP8, PLEK, IPO13, AGPAT1, WDR12, FBXL15, SNTB2, ACSS2, P2RY2, LIMS2, PLOD1, IKZF2, PPP2R5E, ZDHHC14, POLL, PCNX1, MVK, COQ4, MEA1, DNASE1L1, ASB16, CXXC1, PELI2, POLR3GL, SGK3, WDTC1, CCDC77, ZMIZ1, ATG4B, TMC8, NDUFAF4, SIRT5, FAM120AOS, ECI2, AGRN, HELZ, USP37, PTTG2, CBX7, FASTKD3, DHODH, HMGN3, DOK5, TCF7L2, RAB8B, ZCWPW1, RING1, POLM, THAP8, LMF1, ACAA2, CILP, HADH, SRBD1, MAFF, RNF187, BOLA1, CHMP7, DHX34, SLC8A3, DNAJA3, GTPBP8, SLC75A1, DNAJC8, ZFYVE16, VPS37C, SPATA33, LYPD3, ANXA4, GUSB, FNDC5, PRRG2, CHD9NB, PLXNA1, SELPLG, C3orf70, ARMCX6, C10orf88, BAD, ALKBH5, ALDH9A1, COPS7A, PHF10, CHMP6, ACO2, AP3D1, KLF15, DUSP13B, MARCHF5, PEDS1, MICALL1, INIP, TBC1D17, SMG1, SLC35H1, IDS, REV3L, PTP4A3, PKHD1L1, RNASEH2A, TSPAN15, PAK4, SEM1, SPSB4, RBMS2, PALMD, NDFIP2, CUL9, ZMYND12, PUF60, ZNF518B, COPE, NR0B2, TUBGCP6, GPRASP3, ANKRD39, IMPDH1, RNF20, PRKCI, TNFRSF14, VEZF1, CLCF1, BAIAP2, CLU, LIPJ, NFASC, HSD17B10, SLC10A3, ANP32A, ZFYVE27, ZDHHC20, UCHL5, ANKRA2, EGFL7, TMA7, PRELID1, ZBTB1, TRADD, ABHD8, ELOVL1, NCF4, SLC22A5, PEAR1, GYS1, VBP1, RHOT2, DHX15, TMUB1, GRSF1, CDKN1A, DNM1L, NAPA, PDE7B, RNF126, KCNS3, ROBO3, FCGR2A, EXOSC5, NPAS2, SSX2IP, LSM6, VDAC2, LACTB2, MYCT1, STRADB, CETN3, SLC39A10, TBC1D15, ADCY1, TMEM203, SLC25A20, MGAT4B, NUP54, NFIL3, SYNPO2, CHODL, DCTN2, ACBD5, P2RX7, RBM4, MVB12A, MED14, GDE1, RTRAF, ASB11, GRAMD4, INO80B, BRK1, RNF11, TP53, RBM14, NFYB, ARHGEF18, RABEP2, GBP1, PHF5A, LAS1L, COMMD1, SNTB1, C17orf113, POLE4, CEP112, BCL7C, SLC61A1, SDC4, TRIM69, SCFD2, MAP1LC3B, SEC11A, FGGY, RUVBL2, ARHGDIA, DNAL4, ARHGAP15, KRIT1, LIFR, APOOL, CDK5RAP3, DBNDD2, OCIAD1, TRAP1, SLC2A10, USP42, PIERCE1, CRK, ULK2, LRRC7, KLC2, MACROH2A2, TMEM138, SEC22C, ESRRG, PURB, ANXA2, MRPL28, ACP1, RANGRF, TMED4, PCNT, ILF2, NXPE3, PPCS, ROM1, GPD1L, ATP13A1, THBS1, NOL11, PPP6R3, RFC3, CA11, USE1, CEP164, CD209, B9D1, CIBAR1, ABRA, HECA, UFSP2, FTH1, FBL, PGAP2, ARHGAP31, PMP2, DDX41, IMP3, TRAPPC1, DUSP19, GPS1, FAM3A, UTP6, CBR4, NAPEPLD, BCAR1, GFUS, SERINC2, CMAS, ZRANB2, P2RY1, TPR, PRKG1, DVL2, CCND3, TMEM234, RGL3, OTULIN, PTCD3, KAT2B, NDUFAF7, RARRES2, AUH, ZNF384, ZNHIT1, PLCL1, DAD1, TSHZ3, IKBKE, RNPS1, SAA1, TXNRD2, ETFA, ATG3, TMEM120B, POLR2H, TRIR, ENTREP1, SLCO2B1, RAB11FIP2, GPX3, CCS, CDH5, SORBS3, EIF1AD, GLMN, MXD3, MOB4, DDB1, BACH1, POPDC2, ARV1, MUSK, AHSA1, LSM10, CEBPB, AASDH, GRK5, MICU3, PHLDB1, RNF40, SECISBP2, NEK8, ISG20, TPP1, TMEM248, MFGE8, UQCC4, YTHDF3, RPUSD3, SLC29A4, PRKAG2, RNF6, SON, CDK6, TRIM24, RNF113A, FBXO2, YY1, MED8, C15orf61, MOSPD1, SLC25A45, SPCS1, PRRG1, NBR1, NCF2, ZNF41, GOLPH3, TRIM13, TES, B3GAT3, SAA4, PPP2R3C, SLC25A1, LGI1, TMED1, ATP2C1, QTRT1, FRG1, NHSL2, MFSD1, CHCHD5, SCML2, PHETA1, FEM1B, TOPORS, SF3B3, NAA30, SYNE3, TPH1, LZTS2, TAB3, DOT1L, HRH1, SRSF11, THUMPD1, EIF2B3, RAVER2, AIF1, TCF12, ANO1, SKIC2, RNF150, TIMM17B, MAN1B1, GTF3C3, GANC, MYO9B, SCN3B, RDX, UBXN7, FNDC3B, GFPT1, ATP13A5, DRAP1, MGST1, CCDC142, MKNK1, FBXW5, GPR137C, BCL10, MARCO, ADORA3, PPP1R12B, KDM6A, MON2, BRF2, FAM43A, GPAM, B4GALT6, GAS6, HBP1, FAM222A, USP14, TMX1, HNRNPA1, CAPG, POC1A, PPM1K, SRM, BCDIN3D, SLC16A3, KPNA5, MZT1, SYDE1, SLF1, SASH3, NUBPL, SEMA6C, RNH1, SANBR, ZNF783, PSIP1, FBXO28, CCDC126, RALA, ZNF518A, PDE2A, CYTH2, SBF1, CUEDC1, GTF2IRD1, SMARCE1, NEDD4, RAB4A, NOX4, ARF5, DOCK11, SYPL2, MAP3K10, ORC1, P4HA1, PDE4DIP, C1orf116, ACOT9, NCOR1, C21orf91, RAC2, RBM38, TGIF1, TLCD2, TRAF3, RPF2, LETMD1, C2CD5, AIFM2, PSTPIP1, GMEB2, GNA15, MGAT1, ACP6, DHX38, PYCR2, ERG, HSD17B8, ARFGEF1, NEK1, WASF1, XPR1, WWP1, ZGPAT, MAP2K4, TOR1AIP1, COQ6, MTSS2, EXTL2, ROCK2, YIF1A, PTGR2, JMJD8, TMLHE, BRD10, PRKAG3, CBX6, GPR34, CYP20A1, MAPK8IP3, C1GALT1C1, TMED5, SDHAF3, PHKG1, CYP27A1, PLD2, PAM, VAV1, STON1, CDC123, ZNF280D, FGFR4, EGLN2, CSNK1D, SAFB2, RBM19, C5AR1, TMEM87A, BORCS5, DDIT4, RSKR, SLC5A6, PREX2, PER3, PGLS, CETN2, YJU2, NDRG2, YIPF3, CPNE2, ZBTB44, MAP2K2, ENC1, PARP6, CORO1A, QSER1, IFT88, AKAP3, NUMBL, MOSMO, CHI3L1, EXOC4, BAMBI, RIC8A, ZNF777, DYRK1B, WDR47, UBE2J2, MSR1, NEK10, MOB1A, SLC41A1, BIN2, THAP2, TPRKB, DEPDC5, CUL3, NSL1, SLC7A5, ARHGDIB, OLFML2A, METTL25B, ATP1B3, NKAIN2, TUBGCP2, CACNG6, AEBP2, APOL6, ZNF106, TESK2, SF3B6, WDR90, LYSMD3, TNIP1, IARS2

Column: Table1.xlsx-Gen_loss-Shared
Genes (391): PIGO, FARSB, CHERP, THOC7, UGGT2, CD93, RFWD3, ARAP3, ZNHIT1, CCS, MGAT1, TRO, NEK10, AFF3, CAVIN1, COPE, RPL36AL, BOD1, CREBBP, CCDC174, TNKS2, AMY2B, MAFK, PSMG3, MRPS9, PPP4R3A, RPF2, RPS6KB2, PAXIP1, MTMR7, CSNK1D, TMEM127, BCKDHB, DUSP13B, PXMP4, MAPK7, TMEM87A, USP38, PGAP2, RAB4A, PHF10, IFT27, MRPS10, PUF60, GPS1, MROH8, LARGE1, PRELID1, MAP2K2, NT5C2, MACROH2A2, COQ10B, HRH1, CDKN1A, EXOSC1, OXSM, TBC1D22A, PDZD11, TSC2, STX5, TUFM, ACTR1B, DOCK11, DACT1, RNPC3, OSBPL11, MRPL40, RNF40, YIF1A, DCHS1, NFS1, MRPL39, DYNC1H1, COQ4, SFSWAP, DCTN1, SERPINE2, KIF13A, TOMM70, ARHGDIA, CD84, FLVCR2, SLC36A2, TMEM179B, ILF2, SIL1, CLIC5, SPRED1, HDAC11, POC1A, WAC, DZIP1, OXR1, CYS1, PPP1R8, CBR4, SIRPB2, CASP3, GAS7, PSIP1, KLF9, VWA1, RNF113A, SMARCE1, FAM50A, RER1, KCNS3, ATAD3A, TMED4, SSNA1, DIPK2B, FCGR2A, ETFRF1, HOOK3, AQP4, MYO9B, TMEM175, SCAND1, COX17, LSM4, JAM2, SELENOW, CDK5RAP3, STK11IP, MRPL52, RLIG1, PLPP7, TIPARP, MRPL30, SHLD3, INO80B, GNB2, PMP2, TIMM10, SNRNP25, NDUFAF4, COMMD1, APOL6, COMMD3, EIF5A, ZNF318, BRD10, GTF2H5, PHC3, BAIAP2, PDE4DIP, TSFM, ITGAM, CHST1, MED9, SAFB2, CHCHD5, C12orf75, ECI2, UQCC4, APOOL, ATP8B1, ZNF410, FMNL3, SYMPK, YJU2, CPEB3, LACTB2, NFKB1, ARFGAP3, ORC1, FHOD3, THNSL1, RHOJ, FKBP15, TGIF1, EIF2B3, GPR34, ORAI1, DAP3, DLG5, THADA, CD320, TUBGCP2, SIRT6, LMOD2, USP12, TPR, AIRIM, TRAPPC1, DENND3, TMEM140, ARV1, DNMT3A, CIROZ, SUB1, KLF16, WNK2, PAK4, DLST, NSMCE1, VOPP1, AGTRAP, FAM32A, TLK2, MLH1, CYP27A1, USE1, UBE2V2, PBDC1, PEF1, FAABTP, KHNYN, EHHADH, MRPL28, NYNRIN, DCUN1D2, PARD6A, POLR2H, TSEN15, AASDHPPT, TPGS1, FKBP9, ANKRD13B, KHSRP, MB, MAPK9, TMEM200A, EPB41L1, BACH1, M6PR, DUS3L, HIGD1A, SLCO5A1, LZTS2, MED7, ADSS1, MAPRE1, SEC31A, NID2, SAFB, WDR12, TXLNG, ENO1, EXOSC4, LTO1, DENND2A, METTL25B, MSN, EFHD2, ERCC2, NDUFAF7, KAT5, PARP6, TMCC2, ZMYND12, ERLIN2, RTRAF, SATB1, MYO1B, PYCR2, IGFBP3, THAP8, CWC22, UBE2J2, CYREN, EBF1, TSPAN15, BORCS8, SEC61B, TADA3, MKNK1, NHP2, KLF15, C1D, ERMP1, ESRRB, MED19, EXD3, FGD2, CEP170, TALDO1, CPT2, NME2, ASB11, ELF4, SMYD1, NOP56, SNU13, FBL, MSR1, PSMG1, TMBIM4, IK, MAF1, DIS3, TCF20, LYRM9, TMEM141, TMUB1, RMDN1, MED14, PHF5A, UCHL5, NLRC5, CTXN3, ARL2, ARHGEF18, BIRC2, UTP6, GPAA1, COPZ1, PRKAG3, NIPBL, VDAC2, PRCC, TIMM17B, RPSA, KIAA0753, FAHD2B, TMEM115, CENPB, ESRRG, TSSC4, CCT4, DNM1L, CYP20A1, SPTAN1, CLU, RHOB, HMGN3, KLHL34, CCT3, FLII, PPIF, FAM220A, MYCT1, UFC1, SLC25A40, CDH5, MRPL13, EXOSC5, ATP6V0B, ZNF384, SFXN2, MED8, NOC4L, SLC34A2, LEMD3, NR2F2, OMA1, DHX38, TBL2, AIFM2, SKIC2, PFKFB1, MAN2C1, RRP12, MAML2, RABAC1, ACAD10, RNF20, TNIP1, FBXL15, PRELP, WDR82, RDX, PTGER4, TIMM8A, APBB2, HK3, DOCK6, USP47, NELFA, SDF2L1, FGFR4, CKS2, UQCC6, PHLDB1, ACAT1, JMJD6, LONRF1, DHX15, MEA1, KDM4B, GEMIN7, JMJD4, TBC1D17, INTS1, PREX2, GMEB2, ERP44, ZNF148, GPD1L, NOL11, REXO4
